Paper: PMC12222854 (part 3 of 8)
Source: Rummagene, which extracts columns of genes from supplementary tables. Genes are given as human symbols even where the study used another organism, and not in the table's order.

Column: 41598_2025_7579_MOESM5_ESM.xlsx-Adipocyte-DDX11L1
Genes (1389): A1BG ABCA1 ABCC12 ABCD2 ABHD10 ABT1 ACAD10 ACADVL ACKR1 ACKR3 ACOT7 ACOT8 ACOX2 ACSF2 ACTL7B ACTL9 ACY3 ADAMTS13 ADAMTS9 ADCK1 ADGRG4 ADGRG5 ADO ADPRHL1 ADRA1A AGAP2 AGAP6 AGAP9 AGBL1 AGER AGT AGXT AHCY AIPL1 AKAP12 AKR1B15 AKR7L AKT2 ALDH3A1 ALG10B ALG3 ALG8 ALKBH3 ALLC ALPG ALX1 ALX4 AMT ANAPC10 ANAPC15 ANGPTL8 ANK2 ANKRD1 ANKRD40CL ANKRD42 ANKRD49 ANKRD7 ANPEP ANTXR1 AOC1 AOC2 AOC3 AOX1 AP3B1 APEX2 APOBEC3B APOBEC3C APOC1 APOC3 APOL4 APOL6 AQP1 AQP6 AQP7 ARAP1 ARCN1 AREL1 ARFIP1 ARFIP2 ARHGAP24 ARHGAP27 ARHGAP31 ARHGAP9 ARHGEF10L ARMC3 ARMC9 ARMCX3 ARSJ ARX ASB2 ASB3 ASCL5 ASIC2 ASTN1 ASZ1 ATG2A ATG4C ATL1 ATP2A1 ATP5F1B ATP5MC2 ATP5MF AURKC AVPR2 AXDND1 B3GALT5 BANP BATF BCKDHA BCL6 BCL9 BECN1 BEST1 BIRC3 BLZF1 BMERB1 BOD1L2 BPI BPIFB1 BPIFB3 BRD4 BRSK1 BSND BST2 BTBD8 BTF3 C10orf105 C10orf88 C11orf58 C11orf86 C11orf87 C12orf57 C13orf46 C16orf46 C18orf63 C19orf81 C19orf84 C1QA C1QL2 C1QTNF4 C1QTNF6 C1R C1orf116 C1orf210 C1orf87 C20orf141 C2orf81 C3 C4B C5orf34 C5orf58 C6orf118 CA3 CA9 CACNA1S CACNA2D4 CACNG2 CACNG8 CALD1 CAPS2 CARD14 CARHSP1 CASKIN2 CAV1 CAV3 CBX5 CCDC167 CCDC184 CCDC188 CCDC194 CCDC30 CCDC69 CCDC7 CCK CCKBR CCN5 CCNB1 CCNT1 CCR7 CCSER2 CCT8 CD177 CD300A CD34 CD5 CD6 CD68 CD70 CD79B CD81 CDA CDC42EP5 CDH18 CDH23 CDH6 CDHR2 CDK10 CDKAL1 CDKN1A CDO1 CDX2 CEACAM1 CEACAM4 CEACAM7 CEL CENPE CEP15 CEP70 CES1 CFAP157 CFAP206 CFAP298-TCP10L CFAP300 CFAP36 CFAP43 CFAP57 CFAP69 CFAP70 CFB CFP CFTR CGB3 CGB5 CGB8 CHAC2 CHCHD1 CHCHD5 CHEK1 CHIC1 CHM CHRNB1 CHRNE CHST5 CIDEC CILK1 CIMIP2B CKLF CKLF-CMTM1 CKMT2 CLDN12 CLEC14A CLEC17A CLXN CMTM5 CMYA5 CNDP1 CNFN CNN1 CNRIP1 CNTRL COG3 COG4 COL11A1 COL13A1 COL1A2 COL22A1 COL25A1 COL6A3 COPS4 COPS7A COPS8 COX14 COX17 COX7A2 COX8A COXFA4L2 CPNE5 CPNE6 CRCP CREB3L3 CROCC CSF2 CST5 CSTF3 CT45A3 CT55 CTAGE15 CTAGE4 CTAGE6 CTAGE8 CTAGE9 CTRC CUL5 CWC25 CWC27 CWF19L1 CXCL5 CXXC4 CYB561 CYP11A1 CYP27B1 CYP2D7 CYP4F11 CYP7B1 CYTL1 DAB2IP DAD1 DARS2 DBN1 DCAF13 DCAF8 DCAKD DCDC1 DCHS1 DCLRE1C DCST1 DCST2 DDO DDX60L DEPDC1B DEPP1 DGKZ DGLUCY DHFR2 DHPS DHRS3 DHRS7B DHX15 DHX8 DIAPH2 DIMT1 DIRAS2 DIRAS3 DLD DMAC2 DMD DMRT2 DMRT3 DMRTA1 DNAJA4 DNAJB8 DNAJC14 DNAJC2 DNAJC24 DNASE2 DOK4 DPAGT1 DPM1 DPM3 DRC11 DRC12 DRC7 DSE DTX3 DUSP12 DUSP29 DYNC2H1 DYNLRB2 DYNLT5 EBNA1BP2 ECM1 EDN3 EEF1AKMT2 EEF1AKMT4 EFCAB12 EFHC2 EFNB1 EHD3 EID1 EIF1AY EIF4EBP3 ELAC2 ELF3 ELF5 ELOVL6 EMC3 EN1 ENDOG ENO4 ENY2 EPC1 EPHA1 EPHA3 ERAL1 ERBB2 ERCC6L ERLEC1 ERLN ETAA1 ETNPPL ETV2 EVX1 EXO1 EXOSC5 EXTL1 FAM111B FAM120C FAM174B FAM180B FAM237A FAM25A FAM32A FAM9A FAM9B FANCD2 FBLIM1 FCF1 FCGBP FCGRT FDXR FERMT3 FEZF2 FFAR4 FGD3 FGF17 FIRRM FLI1 FLRT3 FLT3LG FMO4 FMO5 FOLR3 FOXS1 FSTL5 FUCA2 FUT2 GABBR1 GABPB2 GABRA2 GADL1 GAGE12C GAGE12D GAGE12F GAGE12H GAGE12I GAGE13 GAL3ST4 GALR3 GAP43 GAPDHS GAS2L2 GAS2L3 GASK1A GATA4 GATB GBP2 GCNT7 GDAP1L1 GDF15 GDF2 GEM GEMIN2 GEMIN7 GET1 GFM2 GFRA4 GGT6 GGTLC2 GHRHR GIMAP7 GIPR GJB1 GJB4 GLA GLI1 GLIPR1L2 GLIS2 GLUD2 GLYATL1 GMCL2 GMFG GMPR2 GNG14 GNG8 GORAB GOT1 GP6 GPA33 GPATCH2L GPR158 GPR17 GPR21 GPR35 GPR37L1 GPR62 GPRIN2 GRB7 GRID2 GRIP2 GRM4 GSPT2 GSTA4 GSTT4 GTF2E1 GTF2H4 GTF2IRD2 GTF2IRD2B H1-5 H1-8 H2AC18 H2BC18 H3C14 H3C15 H4C14 H4C9 HAND2 HAO2 HAP1 HAPLN4 HARS2 HAS1 HAS2 HAX1 HCK HDGFL1 HDX HEATR1 HEATR6 HENMT1 HERC6 HFE HIF1AN HIF3A HLF HM13 HMGCS2 HMGN5 HNF1B HORMAD2 HOXA3 HOXB13 HOXB5 HOXB7 HOXC5 HOXD12 HOXD9 HPD HRH1 HSFX2 HSPA4 HSPB7 HSPH1 HTR1E HTR5A ICAM4 IDH3B IFI16 IFI27 IFI35 IFITM1 IFITM2 IFT52 IGSF1 IGSF21 IKBKG IL17B IL18 IL18BP IL1RAP IL1RN IL2RG IL3 IL34 IL4I1 IMMP1L IMPA1 ING4 INHBE INO80B INTS8 IRF9 IRGC ISLR ISY1-RAB43 ITGA1 ITPRIP IWS1 IZUMO1 JAKMIP1 JPH2 JPH3 KBTBD12 KCNE5 KCNIP1 KCNJ8 KCNMA1 KHDC1 KIAA0513 KIAA1143 KIAA1671 KICS2 KIF15 KIF18A KIFBP KIFC3 KIR2DL1 KIR2DS4 KISS1 KLF8 KLHDC7A KLHL33 KLK14 KLK7 KNCN KNL1 KNSTRN KRABD4 KRT13 KRT15 KRT20 KRT3 KRT34 KRT78 KRT9 KRTAP2-1 KRTAP4-5 KRTAP4-9 KRTAP5-10 KRTDAP L1CAM LAIR1 LAMA4 LAMB3 LANCL2 LAPTM5 LCE1A LCN2 LDAH LDB2 LEFTY1 LENEP LEO1 LGALS7 LGALS7B LGALS9 LGALS9C LIAS LIF LILRB2 LINGO1 LIPJ LOC122455340 LOXHD1 LRG1 LRPPRC LRRC49 LRRC4B LRRIQ1 LRRN4CL LRRTM1 LSM6 LSMEM2 LTA4H LTB LTBP1 LTF LTK LTV1 LY6G5B LY6G6C LYRM1 LZTFL1 MAGEA1 MAGEA9 MAGEA9B MAGEB17 MAGEH1 MANEAL MAP1A MAP9 MARK3 MARK4 MARS1 MATK MB MBNL2 MBTPS2 MCM8 MDH1 MDN1 MDP1 MECOM MED25 MED28 MED30 MEF2D MEIKIN MEIOSIN METAP1D METTL14 METTL15 METTL17 METTL18 MFAP4 MGA MICA MICB MICU3 MID1IP1 MID2 MLF1 MLH1 MLKL MLXIPL MMACHC MOGAT2 MORC1 MORN2 MOSPD3 MOV10 MOV10L1 MPG MPIG6B MPL MPZL3 MRE11 MRFAP1L1 MRGPRG MRPL1 MRPL16 MRPL50 MRPL58 MRPS15 MRPS25 MRRF MRS2 MT1E MTERF1 MTFMT MTIF2 MTLN MTREX MTTP MUC3A MUC4 MUCL3 MVB12A MX1 MX2 MXI1 MYBPHL MYC MYEOV MYH6 MYH7 MYL3 MYLK2 MYMX MYO15A MYO7B NAALAD2 NAGK NARS1 NAT10 NAXD NCF1 NDST1 NDUFA1 NDUFAF1 NDUFC2 NDUFS5 NECAP1 NEDD8-MDP1 NES NEU4 NEXMIF NFIX NFKBIZ NHLH1 NIBAN3 NINJ2 NIPAL2 NKAPD1 NKX2-2 NKX6-3 NLRP3 NMBR NME7 NME9 NMT1 NOL12 NOL6 NOL7 NONO NOP58 NPAS4 NPHS1 NPLOC4 NPM3 NR0B2 NR1I2 NR2F1 NRL NSA2 NSG2 NSUN3 NTF3 NTNG1 NTRK2 NTRK3 NUDC NUDT12 NUDT15 NUDT17 NUP107 NUP58 NUP88 NUPR1 OASL OLFML3 OMP OPN1LW OR6B3 OSGEP OTOP3 OTUD3 OXSM P2RX1 PABIR3 PAH PALMD PAN2 PARP12 PAX9 PBDC1 PBXIP1 PCCB PCDH11Y PCDH18 PCDH8 PCDHGB4 PCDHGB5 PCDHGC3 PCDHGC5 PCOLCE PCP4L1 PCSK2 PCSK9 PDE4DIP PDGFRA PDPN PDYN PDZK1IP1 PEBP4 PEX3 PFDN5 PFDN6 PGAP3 PHYHD1 PIF1 PIGT PIH1D2 PIK3R4 PIN4 PKD1L2 PKD2L1 PLA2G2A PLA2G2E PLA2G2F PLA2G3 PLAC1 PLCD4 PLD4 PLEKHG4 PLEKHM3 PLK1 PLPP7 PLPPR1 PLVAP PMVK PNLDC1 POLR1F POLR2J2 POLR3B POLR3C POM121 POM121C POM121L12 PON3 POTEF POTEH POTEJ POTEM PPP1R14D PPP1R15B PPP1R1C PPP1R8 PPP3R2 PRAM1 PRCC PRDM1 PRIM2 PRKAR1A PRLR PROC PROX2 PROZ PRP4K PRPSAP1 PRPSAP2 PRR20E PRSS8 PRTN3 PSD4 PSENEN PSG4 PSG8 PSG9 PSKH2 PSMB10 PSMD3 PSMD5 PSMD7 PTCH1 PTGDR PTGIR PTRH2 PTX3 PXN PYGM QARS1 QRFP QRSL1 RAB17 RAB19 RAB40AL RAB41 RAB6C RAB6D RABL2A RABL3 RAPGEF5 RAPGEF6 RARA RARS1 RASGRP4 RBBP5 RBBP9 RBFOX2 RBM18 RBM22 RBM28 RBM3 RBM34 RBM41 RBM45 RBM47 RBM6 RBMS2 RBMY1B RBMY1D RBMY1E RBMY1F RBMY1J RDM1 REC114 REC8 RECQL5 REPIN1 RERG RFC3 RFX4 RFX5 RGS5 RGS7BP RHCG RIGI RIMBP3 RIMBP3C RINT1 RIOK2 RLIG1 RNASEL RNF112 RNF113A RNF169 RNF185 RNF186 RNF39 RNF40 RNF43 RNF5 RNF7 ROBO2 RORC RPA2 RPAIN RPEL1 RPF1 RPL21 RPL23 RPL30 RPL34 RPL37 RPL37A RPL5 RPL7L1 RPL9 RPS12 RPS18 RPS3 RPS6 RPS6KC1 RPS7 RPS9 RPSA2 RRP12 RSPH9 RTBDN RTL1 RTL4 RTN2 RTN4IP1 RTTN RUNX1T1 RXFP4 S100A12 S100A14 S100A3 S100A5 SACK1A SAE1 SAMD13 SAP30BP SAXO1 SAYSD1 SCARA5 SCARB1 SCARF1 SCART1 SCFD2 SCIMP SCIN SCN4A SCN7A SCT SDHAF3 SELENBP1 SEMA6D SEPTIN1 SERBP1 SERPINA5 SERPINB5 SERPING1 SETD4 SF3B3 SFPQ SFT2D3 SGCA SGIP1 SGK1 SH2B2 SH2D7 SH3BGRL SH3TC2 SHF SHISAL1 SHOX SHOX2 SIGLEC12 SIRPB2 SIRT2 SIT1 SIX6 SKAP2 SKOR2 SLA SLC15A3 SLC16A11 SLC17A8 SLC18A1 SLC18B1 SLC1A5 SLC22A8 SLC25A31 SLC25A32 SLC25A45 SLC26A1 SLC26A2 SLC26A9 SLC27A5 SLC2A3 SLC2A5 SLC33A1 SLC35A2 SLC38A5 SLC38A9 SLC39A12 SLC50A1 SLC52A3 SLC6A7 SLC8A2 SLFN11 SLITRK2 SMPDL3B SNAP23 SNAP25 SNCG SNRPC SNRPD1 SNRPF SNURF SOST SOX14 SOX15 SOX4 SP100 SP110 SPAAR SPACA3 SPACA5 SPAG17 SPATA12 SPATA13 SPATA18 SPATA9 SPATC1L SPEF1 SPEF2 SPMIP6 SPMIP8 SPON1 SRPRB SRSF8 SSPN SSR2 ST18 STAM STAM2 STARD10 STAT5A STEAP1 STEAP1B STEAP4 STH STIL STK11IP STMND1 STPG4 STRA6 STT3A STX1B STYK1 SUPT16H SUPT20HL2 SYCE1 SYCN SYT1 SYT17 TACO1 TACR2 TAF1 TAF12 TAF1C TAF7 TAL1 TARS2 TBC1D19 TBC1D3H TBC1D3L TBC1D8B TBL1X TBX15 TCAF1 TCEAL9 TCF23 TCN2 TCP11X2 TDRD1 TEKTIP1 TENT2 TERB1 TEX13A TEX13D TEX19 TEX29 TFCP2 TFF1 TFF2 TFF3 TFR2 THAP10 THBS2 THOC3 THSD7A TIAL1 TIGD4 TIMM10B TIMM23 TK2 TLCD3B TLDC2 TLL1 TLR9 TMEM106A TMEM114 TMEM119 TMEM126A TMEM139 TMEM14A TMEM161B TMEM213 TMEM238L TMEM239 TMEM248 TMEM26 TMEM33 TMEM40 TMEM42 TMEM89 TMEM92 TMOD3 TMPRSS12 TMPRSS13 TMSB15A TMSB15B TNC TNF TNFRSF1A TNNC2 TNRC18 TNXB TOGARAM2 TOMM40L TOR1A TP53AIP1 TP53RK TPD52L1 TPRX2 TPX2 TRAIP TRAM1L1 TREH TREM2 TRIB3 TRIM15 TRIM17 TRIM27 TRIM29 TRIM58 TRIM6 TRIM6-TRIM34 TRIM61 TRIP11 TRMT10A TRMT2B TRMT6 TRPA1 TRPC3 TRPC5 TRPM1 TRPM7 TSLIG2 TSPAN12 TSPAN19 TSPOAP1 TSPYL5 TTC8 TUBA1A TUBA3C TUBGCP3 TUFT1 TVP23A TXNL4B TYROBP TYSND1 U2AF1L4 UBASH3A UBE4A UBLCP1 UBN2 UBOX5 UBR1 UBR2 UBXN4 UBXN8 UGGT2 UPK1A UPK3BL1 UPK3BL2 UPRT UQCC1 UQCC6 USE1 USP51 UTY VAV1 VCAN VCF2 VDAC1 VGLL4 VIL1 VILL VMP1 VPS45 VPS50 VSIG10L2 VSX1 VTA1 VWA5B1 WDPCP WDR19 WDR46 WDR5 WFDC1 WFIKKN2 WNT5A XAGE3 XIAP XKRX XPNPEP2 XPOT XTBD1 YPEL4 ZBED3 ZBTB33 ZBTB40 ZBTB8B ZC3H6 ZC3H7B ZC3HAV1 ZDHHC1 ZDHHC19 ZFP57 ZFYVE16 ZIC1 ZIM2 ZMYM3 ZNF112 ZNF132 ZNF134 ZNF136 ZNF138 ZNF14 ZNF155 ZNF175 ZNF182 ZNF184 ZNF189 ZNF221 ZNF223 ZNF230 ZNF233 ZNF234 ZNF253 ZNF268 ZNF280C ZNF283 ZNF300 ZNF302 ZNF304 ZNF311 ZNF317 ZNF331 ZNF343 ZNF345 ZNF346 ZNF350 ZNF385D ZNF43 ZNF439 ZNF45 ZNF454 ZNF486 ZNF573 ZNF578 ZNF582 ZNF613 ZNF630 ZNF649 ZNF665 ZNF671 ZNF677 ZNF681 ZNF724 ZNF729 ZNF730 ZNF737 ZNF738 ZNF763 ZNF790 ZNF804A ZNF81 ZNF836 ZNF875 ZNF880 ZNF92 ZNF99 ZNG1B ZNG1E ZNG1F ZP1 ZRANB2 ZSCAN12 ZSCAN16 ZSCAN22 ZSCAN23 ZSWIM3 ZWINT

Column: 41598_2025_7579_MOESM5_ESM.xlsx-Lung-DDX11L1
Genes (1947): A1BG ABCA1 ABCC12 ABCC9 ABCD2 ABCF1 ABCG8 ABLIM1 ABT1 ACAD10 ACAP1 ACKR3 ACOT7 ACOT8 ACOX2 ACR ACSF2 ACTL7B ACTL9 ACY3 ADAM18 ADAMTS13 ADAMTS6 ADAMTS9 ADCK1 ADCYAP1 ADGRE2 ADGRF5 ADGRG4 ADGRG5 ADO ADORA1 ADPRHL1 ADRA1A AGAP2 AGAP6 AGAP9 AGBL1 AGER AGO4 AGT AGXT AHCY AIM2 AIPL1 AJUBA AKNA AKT2 ALDH3A1 ALG10B ALG3 ALG8 ALKBH3 ALLC ALOX15B ALOX5AP ALPG ALPK2 ALX1 ALX4 AMBP AMER3 AMT ANAPC10 ANAPC15 ANGPTL8 ANK2 ANKRD40CL ANKRD42 ANKRD49 ANPEP ANTXR1 ANXA6 ANXA9 AOC1 AOC2 AOC3 AOPEP AOX1 AP3B1 APBB1IP APEX2 APOA1 APOB APOBEC3A APOBEC3B APOBEC3C APOC1 APOC3 APOL1 APOL2 APOL3 APOL6 AQP1 AQP2 AQP6 AQP7 ARAP1 ARCN1 AREL1 ARFIP1 ARFIP2 ARGLU1 ARHGAP22 ARHGAP24 ARHGAP27 ARHGAP31 ARHGAP9 ARHGDIB ARHGEF10L ARHGEF25 ARHGEF38 ARL11 ARMC12 ARMC3 ARMC9 ARMCX2 ARMCX3 ARMCX5 ARMCX5-GPRASP2 ARPP21 ARSJ ART3 ARX ASB12 ASB2 ASB3 ASCC3 ASCL5 ASGR1 ASGR2 ASIC2 ASMT ASTN1 ASZ1 ATG2A ATG4C ATL1 ATP2A1 ATP2B4 ATP5F1B ATP5MC2 ATP6V1B1 AURKC AVPR2 AXDND1 B3GALT5 B4GALNT2 BANP BARHL1 BATF BCKDHA BCL6 BCL9 BECN1 BEND4 BEST1 BEX5 BHLHE22 BHMT BIRC3 BLOC1S4 BLZF1 BMERB1 BOD1L2 BPI BPIFB1 BPIFB3 BRD4 BRINP2 BRSK1 BRWD3 BSND BST2 BTBD8 BTF3 C10orf105 C10orf88 C11orf86 C11orf87 C12orf57 C13orf46 C16orf46 C18orf32 C18orf63 C19orf84 C1QA C1QL2 C1QL3 C1QTNF4 C1QTNF6 C1QTNF9 C1R C1RL C1S C1orf116 C1orf210 C1orf87 C20orf141 C20orf203 C21orf58 C22orf15 C2orf81 C3 C4A C4B C5AR2 C5orf34 C5orf58 C6orf141 CA3 CA9 CACNA1S CACNA2D4 CACNG8 CALCA CALCB CALD1 CALML5 CAMKK2 CAMKMT CAPN12 CAPN2 CAPS2 CARD14 CARHSP1 CARTPT CASKIN2 CASP8 CATIP CAV1 CBS CBX5 CCDC120 CCDC126 CCDC152 CCDC167 CCDC174 CCDC181 CCDC184 CCDC188 CCDC190 CCDC194 CCDC197 CCDC200 CCDC30 CCDC33 CCDC69 CCDC81 CCDC89 CCER1 CCK CCKBR CCL22 CCL26 CCN4 CCN5 CCN6 CCNB1 CCNT1 CCR7 CCRL2 CCSER2 CCT8 CD177 CD244 CD300A CD33 CD34 CD5 CD6 CD68 CD70 CD72 CD74 CD79A CD79B CD81 CDA CDADC1 CDC123 CDC42EP5 CDCP2 CDH16 CDH6 CDHR2 CDKAL1 CDKN1A CDO1 CDRT15L2 CDX2 CEACAM1 CEACAM4 CEACAM6 CEL CELA3A CELF3 CENPE CENPVL3 CEP15 CEP295NL CEP70 CES1 CETN1 CETP CFAP157 CFAP206 CFAP300 CFAP43 CFAP57 CFAP69 CFAP70 CFAP95 CFB CFLAR CFTR CGB3 CGB5 CGB8 CH25H CHAC2 CHCHD1 CHCHD5 CHEK1 CHI3L1 CHM CHRNB1 CHST4 CHST8 CIDEC CIITA CILK1 CIMIP2B CIMIP3 CKLF CKLF-CMTM1 CKMT2 CLCNKA CLDN12 CLEC14A CLEC17A CLEC3B CLP1 CLVS1 CLXN CMTM5 CMYA5 CNDP1 CNFN CNN1 CNPY1 CNRIP1 CNTNAP5 CNTRL COA1 COG3 COG4 COL11A1 COL13A1 COL1A2 COL21A1 COL22A1 COL25A1 COL26A1 COL6A3 COLGALT2 COPS4 COPS7A COPS8 COX14 COX17 COXFA4L2 CPED1 CPNE6 CRADD CRCP CREB3L3 CRHR2 CROCC CRX CRY2 CRYBB1 CSAG1 CSDC2 CSE1L CSF1 CSF2 CSF2RA CSF2RB CSF3 CSF3R CSH2 CST2 CST5 CST9 CSTF2 CSTF3 CT45A10 CT45A8 CT55 CTAGE1 CTAGE15 CTAGE4 CTAGE6 CTAGE8 CTAGE9 CTRC CTSW CUL5 CWC25 CWC27 CWF19L1 CXCL5 CXCR3 CXXC4 CYB561 CYP11A1 CYP11B1 CYP17A1 CYP27C1 CYP2B6 CYP2D6 CYP2D7 CYP2F1 CYP4F11 CYP7B1 CYTH4 CYTL1 DAD1 DAO DARS2 DBX1 DCAF8 DCAKD DCDC1 DCHS1 DCLK1 DCLRE1C DCST1 DDC DDI1 DDO DDX47 DEPDC1B DEPP1 DGKZ DGLUCY DHPS DHRS3 DHRS7B DHX15 DHX38 DHX8 DIAPH2 DIRAS2 DLC1 DLD DMD DMRT2 DMRT3 DMRTA1 DNAAF6 DNAH17 DNAH9 DNAI2 DNAJA4 DNAJB8 DNAJC14 DNAJC2 DNAJC24 DNAJC5G DNAJC8 DNASE2 DNHD1 DNTTIP2 DOK4 DPAGT1 DPM1 DPM3 DPPA5 DPY30 DRC11 DRC7 DRGX DRICH1 DSE DTX3 DTX4 DUSP11 DUSP12 DYNC2H1 DYNLRB2 DYNLT5 EAF1 EBNA1BP2 ECHDC1 ECM1 EDN1 EDN3 EEF1AKMT2 EEF1AKMT4 EFCAB12 EFHC2 EFHD1 EFNB1 EHD3 EID1 EIF2S3B EIF3H EIF4EBP3 ELAC2 ELF3 ELF5 EMC3 EN1 ENDOG ENO4 ENTHD1 ENTREP1 EPC1 EPHA1 EPHA10 EPHA3 ERAL1 ERBB2 ERCC6L ERICH4 ERICH6B ERLEC1 ERLN ETAA1 ETNPPL EVX1 EXO1 EXOSC5 EXTL1 F13A1 F2 FABP7 FAM111B FAM120C FAM133A FAM13A FAM237A FAM240C FAM25A FAM32A FAM9A FAM9B FBLIM1 FCER1G FCF1 FCGBP FCGRT FCMR FCN2 FERMT3 FFAR3 FFAR4 FGD2 FGD3 FGF1 FGF10 FGF17 FGFR4 FHL1 FKBP6 FLI1 FLT3LG FMO4 FMO5 FOLR1 FOXB1 FOXD4L3 FOXL1 FOXN1 FOXO4 FOXS1 FREM2 FSAF1 FSTL5 FUCA2 FUT2 FYB2 FYTTD1 GAB4 GABBR1 GABRA2 GABRA5 GABRP GADL1 GAGE12C GAGE12D GAGE12F GAGE12H GAGE12I GAGE13 GAL3ST1 GAL3ST4 GALK2 GALR3 GANC GAP43 GAPDHS GAS2L2 GAS2L3 GASK1A GATA1 GATA4 GATB GBP2 GCNT7 GDAP1L1 GDF15 GDF5 GDPD2 GEMIN2 GEMIN7 GET1 GFM2 GFRA4 GGT6 GGTLC2 GH1 GHRHR GIMAP7 GIMAP8 GIPR GJB1 GJB4 GJC3 GJD3 GLA GLI1 GLIPR1L2 GLIS2 GLOD5 GLRA3 GLT8D2 GLTPD2 GLUD2 GLYATL1 GMCL2 GMPR2 GNA15 GNAT1 GNG11 GNG14 GNG8 GNPAT GOLGA6A GOLGA6B GOLGA6L10 GOLGA6L2 GOLPH3L GORAB GOT1 GP5 GP9 GPATCH2L GPC6 GPHA2 GPN2 GPR158 GPR17 GPR35 GPR37L1 GPR42 GPR50 GPR62 GPR68 GPRIN2 GPSM3 GPX2 GRAPL GRB7 GRIA4 GRID2 GRIP2 GRK7 GRM4 GRP GSPT2 GSTA4 GSTT4 GTF2E1 GTF2H2 GTF2H4 GTF2IRD2 GTF2IRD2B GUCA2B H1-8 H2AC19 H2AC21 H2BC17 H2BC18 H2BC21 H2BC5 H2BW1 H3C12 H3C14 H3C15 H4C11 H4C12 H4C14 H4C15 H4C6 H4C9 HAND2 HAP1 HAPLN4 HARS2 HAS1 HAX1 HCK HDGFL1 HDX HEATR1 HEATR6 HELT HENMT1 HERC6 HFE HGF HHIPL2 HIF1AN HIF3A HIPK4 HIVEP3 HLA-DMA HLA-DMB HLA-DOA HLA-DQB1 HLF HM13 HMCN1 HMGN5 HNF1A HNF1B HORMAD2 HOXA3 HOXA6 HOXA7 HOXB1 HOXB13 HOXB3 HOXB4 HOXB5 HOXB7 HOXC5 HOXD12 HOXD3 HOXD9 HPD HPGD HRCT1 HRH1 HS6ST2 HSFX1 HSFX2 HSH2D HSPA4 HSPB7 HSPH1 HTR1E HTR2C HTR3A HTR5A HUS1B HYAL1 HYCC1 HYDIN IDH3B IFI16 IFI27 IFI35 IFITM1 IFITM2 IFNGR2 IFNL3 IGFN1 IGLON5 IGSF1 IGSF21 IGSF22 IGSF23 IKBKG IL17B IL18 IL1RAP IL1RN IL20RB IL27 IL2RB IL3 IL4I1 IMMP1L IMMT IMPA1 ING4 INHBE INO80B INSL4 INTS2 INTS8 IRF9 ISG15 ISLR ISY1-RAB43 ITGA1 ITGAD ITGAM ITGAX ITIH3 IZUMO1 IZUMO2 JAM2 JPH2 JPH3 KBTBD12 KBTBD6 KCNA1 KCNE5 KCNG4 KCNIP3 KCNJ4 KCNJ8 KCNMB1 KCNN2 KDM5C KHDC1 KIAA0513 KIAA1671 KIF18A KIFBP KIFC3 KIR2DS4 KIR3DL1 KIR3DL2 KIR3DL3 KISS1 KLF17 KLF8 KLHDC4 KLHDC7A KLHL35 KLK1 KLK14 KLK3 KLK5 KLK7 KLKB1 KNCN KNSTRN KRABD4 KRT13 KRT14 KRT15 KRT3 KRT31 KRT33A KRT33B KRT34 KRT4 KRT78 KRT9 KRTAP10-11 KRTAP10-7 KRTAP2-1 KRTAP4-9 KRTAP5-10 KRTAP5-3 KRTAP5-4 KRTAP9-2 KRTAP9-7 KYAT1 L1CAM LAG3 LAIR1 LAMA2 LAMA4 LAMB3 LANCL2 LAPTM5 LBP LCE3B LCN2 LDAH LDHC LEFTY1 LEFTY2 LEO1 LGALS7 LGALS7B LGALS9 LGALS9B LGALS9C LGR5 LIAS LIF LILRA2 LILRB3 LIMA1 LIMS2 LIN28A LINGO1 LIPJ LOC122455340 LOC122455342 LOC728743 LOXHD1 LPIN1 LRG1 LRIF1 LRPPRC LRR1 LRRC15 LRRC25 LRRC27 LRRC3B LRRC49 LRRC4B LRRIQ1 LRRN4 LRRTM1 LRTM2 LSMEM2 LTA LTA4H LTBP1 LTF LTK LVRN LY6G5B LYRM1 LYSMD1 LZTFL1 MACF1 MAGEA1 MAGEA10 MAGEA12 MAGEA2 MAGEA2B MAGEA4 MAGEA9 MAGEA9B MAGEB17 MAGEC1 MAGEC2 MAGED2 MAGEH1 MAMDC2 MANEAL MAP1A MAP2K5 MAP9 MAPK10 MARK3 MARK4 MARS1 MATK MBNL2 MCCD1 MCM8 MCMDC2 MCTS1 MDH1 MDN1 MDP1 MED24 MED25 MED28 MED30 MED4 MEF2D MEIKIN MEIOSIN MEPE MEST METAP1D METTL14 METTL15 METTL17 METTL6 MFAP4 MGA MGAT5B MGST2 MICA MICAL2 MICB MICU3 MID1IP1 MID2 MITD1 MLH1 MLKL MLXIPL MMACHC MNAT1 MOB3B MORC1 MORN2 MOS MOSPD3 MOV10 MOV10L1 MPG MPL MPZL3 MRE11 MRFAP1L1 MRGPRG MRPL1 MRPL3 MRPL50 MRPL58 MRPS15 MRPS18B MRPS21 MRPS25 MRS2 MSANTD1 MSH4 MSMP MSTO1 MT1B MT1E MT4 MTERF1 MTFMT MTIF2 MTLN MTMR11 MTMR8 MTREX MTTP MUC20 MUC21 MUC3A MUC4 MUC5AC MUCL3 MVB12A MVP MX1 MX2 MXRA7 MYBPHL MYC MYCN MYEOV MYH3 MYH7 MYL3 MYLK2 MYO15A MYO1F MYO1G MYOM3 MYOZ3 NAALAD2 NACA NAP1L3 NAP1L5 NAPSA NARS1 NAT10 NAXD NBDY NBL1 NBPF11 NCAM1 NCF1 NCR1 NCR2 NDC80 NDST1 NDUFA1 NDUFAF1 NDUFC2 NECAP2 NEDD8-MDP1 NEMF NES NEU2 NEU4 NEURL3 NEUROD1 NEXMIF NFIX NFKBIZ NGEF NHLH1 NIBAN3 NIPAL2 NKAPD1 NKX2-2 NKX6-3 NLGN3 NLRP10 NLRP3 NMBR NME7 NMRK2 NMT1 NMUR2 NODAL NOL12 NOL6 NOL7 NONO NOP10 NOP53 NOTCH4 NPAS4 NPHS1 NPIPA3 NPLOC4 NPM3 NR0B2 NR2C2AP NR2F1 NRL NRXN3 NSA2 NSRP1 NTF3 NTNG1 NTRK2 NTRK3 NUDC NUDT12 NUDT15 NUDT17 NUDT19 NUDT5 NUF2 NUP58 NUP62CL NUPR1 NUTM1 OAS2 OLFM3 OLFML3 OMP OPN1LW OPN4 OR10H1 OR3A2 OR51D1 OR6B3 ORC5 OSR1 OTOP3 OXER1 OXSM P2RX1 P3R3URF PABIR3 PABPC5 PADI1 PADI6 PAFAH2 PAGE4 PAH PALMD PAN2 PANX3 PARP12 PASD1 PAX8 PAX9 PBDC1 PBLD PBXIP1 PCCB PCDH11Y PCDH12 PCDH8 PCDHGB4 PCDHGB5 PCDHGC3 PCDHGC5 PCOLCE PCSK1 PCSK2 PCYT1B PDE4B PDE4C PDE4D PDE6B PDGFRA PDGFRB PDPN PDZK1IP1 PDZRN4 PEBP4 PEX3 PFDN1 PFDN5 PFDN6 PGAM2 PGLYRP2 PGLYRP3 PGLYRP4 PHGDH PHGR1 PHYHD1 PIF1 PIGT PIH1D2 PIK3R4 PIN4 PIR PITPNM2 PKD1L2 PKD2L1 PLA2G2E PLA2G2F PLA2G3 PLCD4 PLD4 PLEKHA4 PLEKHA6 PLEKHB1 PLEKHG4 PLEKHM3 PLK4 PLPP7 PLPPR1 PLVAP PMVK PNLDC1 PNLIPRP2 PNOC POLR1F POLR2J2 POLR3C POLR3G POM121 POM121C POM121L12 PON1 PON3 POTEF POTEH POTEJ POTEM POU2AF3 POU5F1B PPP1R10 PPP1R15B PPP1R8 PPP3R2 PRAC1 PRAC2 PRAM1 PRCC PRDM1 PRDM11 PRDM6 PRDM9 PREPL PRIM1 PRIM2 PRKAR1A PRM2 PRND PROC PROX1 PROZ PRP4K PRPF38B PRPSAP2 PRR15L PRR20A PRR20B PRR20C PRR20D PRR20E PRR20G PRR23E PRRX1 PRSS33 PRSS55 PRSS56 PRSS8 PRTN3 PSD4 PSENEN PSG1 PSG11 PSG7 PSG8 PSG9 PSKH2 PSMB10 PSMB11 PSMD3 PSMD5 PSMD7 PTCH1 PTGFR PTGIR PTGS1 PTH1R PTN PTRH2 PUM3 PYDC1 PYGM QARS1 QRFP QRSL1 R3HDML RAB17 RAB19 RAB29 RAB38 RAB3GAP1 RAB40AL RAB41 RAB6C RABL2A RABL3 RAI2 RALGAPA1 RAPGEFL1 RARA RASGRP4 RASSF9 RBBP5 RBBP9 RBFOX2 RBM18 RBM19 RBM25 RBM3 RBM34 RBM39 RBM41 RBM46 RBM6 RBMS2 RBMY1B RBMY1D RBMY1E RBMY1F RBMY1J RCVRN RDM1 REC114 REC8 REPIN1 RERG RETN RFC3 RFX4 RFX5 RGS3 RGS5 RGS7BP RHCG RHOBTB2 RHOJ RIMBP2 RIMBP3 RIMBP3C RINT1 RIOK2 RIPK3 RLBP1 RLIG1 RLN3 RNASE7 RNASEL RNF111 RNF112 RNF113A RNF169 RNF183 RNF185 RNF222 RNF39 RNF40 RNF43 RNF5 RNF7 ROBO2 RORC RPA2 RPF1 RPL21 RPL23 RPL34 RPL37 RPL37A RPL5 RPL9 RPP14 RPS12 RPS6 RPS6KC1 RPS7 RPSA2 RRP12 RSPH9 RTBDN RTL1 RTL4 RTN2 RTN4IP1 RTP3 RTRAF RTTN RUNX1T1 RXFP4 S100A14 S100A3 S100A9 S100B S100P S1PR3 SACK1A SAE1 SAMD13 SARS2 SATL1 SAXO1 SAYSD1 SBSN SCARA5 SCARB1 SCARF1 SCART1 SCFD2 SCGB1D1 SCGB2A1 SCGN SCIMP SCIN SCN4A SCN7A SCNN1D SCT SDHAF3 SEBOX SEC14L1 SEC14L3 SELENBP1 SELL SELPLG SEMA4A SEMA6D SEPTIN1 SERBP1 SERPINA1 SERPINA2 SERPINA5 SERPINB5 SERPINF1 SERPING1 SETD4 SETDB1 SF3B3 SFPQ SFT2D3 SFTPA2 SFTPD SGCA SGIP1 SGK2 SGMS2 SH2B2 SH2D7 SH3BGR SH3BGRL SH3TC2 SHC4 SHF SHISA7 SHISAL1 SHLD1 SHOC1 SHOX SHOX2 SHROOM4 SIGLEC15 SIGLEC5 SIGLEC7 SIGLEC8 SIGLEC9 SIRPB2 SIT1 SIX6 SLC11A1 SLC12A3 SLC13A2 SLC15A3 SLC16A11 SLC17A8 SLC18B1 SLC1A3 SLC1A5 SLC22A11 SLC22A14 SLC22A23 SLC25A31 SLC25A44 SLC25A45 SLC25A52 SLC25A53 SLC26A1 SLC26A2 SLC26A4 SLC27A5 SLC28A1 SLC2A12 SLC2A5 SLC2A9 SLC33A1 SLC35A2 SLC35G4 SLC38A4 SLC38A5 SLC38A9 SLC39A12 SLC39A2 SLC41A3 SLC4A1 SLC50A1 SLC52A3 SLC6A13 SLC6A16 SLC6A7 SLC8A2 SLFN11 SLITRK2 SLITRK3 SMIM33 SMIM35 SMPDL3B SNAP23 SNAP25 SNCG SNRPC SNRPD1 SNRPF SNRPG SNURF SOCS2 SOFU1 SOX14 SOX15 SOX4 SP100 SP110 SP7 SP8 SPAAR SPAG17 SPATA12 SPATA13 SPATA18 SPATA6L SPATA9 SPDYC SPEF1 SPEF2 SPEGNB SPG11 SPMIP8 SPOCK2 SPOCK3 SPON1 SPP1 SRA1 SRC SRPRB SRSF8 SSPN SSR2 ST18 ST8SIA4 STAP2 STAT5A STEAP1 STEAP4 STH STK11IP STMND1 STRA6 STT3A STX1B STYK1 SULT1A1 SULT1A2 SULT1A3 SULT1A4 SULT1B1 SULT1C2 SUPT16H SUPT20HL2 SYAP1 SYCE1 SYCN SYSRN SYT1 SYT17 SYT4 TACC1 TACR2 TAF1 TAF11L3 TAF11L4 TAF11L5 TAF11L6 TAF12 TAF2 TAL1 TBATA TBC1D28 TBC1D3B TBC1D3F TBC1D3G TBC1D3H TBC1D3I TBC1D3L TBC1D8B TBCK TBL1X TBX5 TCAF1 TCEAL5 TCEAL8 TCEAL9 TCF23 TCL1B TCN2 TCP11X1 TCP11X2 TDRD1 TDRD15 TEKTIP1 TENT2 TEX13D TEX19 TEX2 TEX26 TEX29 TEX44 TEX48 TEX55 TFAP2E TFCP2 TFF1 TFF2 TFF3 TFR2 TGM1 THAP10 THBS2 THOC3 THSD7A TIA1 TIAL1 TIGD4 TIMM10B TIMM22 TIMM23 TKTL2 TLCD3B TLDC2 TLL1 TLL2 TLR9 TM4SF5 TMBIM1 TMC2 TMEM106A TMEM114 TMEM119 TMEM126A TMEM139 TMEM14A TMEM161B TMEM233 TMEM239 TMEM242 TMEM26 TMEM273 TMEM33 TMEM39A TMEM40 TMEM42 TMEM70 TMEM92 TMOD3 TMPRSS12 TMPRSS13 TMPRSS3 TMPRSS4 TMPRSS5 TMSB15A TMSB15B TMT1B TNC TNF TNFRSF13B TNFSF10 TNFSF15 TNRC18 TNRC6A TNS1 TNXB TOGARAM2 TOLLIP TOMM40L TOR1A TP53 TP53AIP1 TP53TG3 TP53TG3B TP53TG3C TP53TG3D TPD52L1 TPH1 TPRX2 TPX2 TRAIP TREH TREM2 TRIB3 TRIM17 TRIM2 TRIM27 TRIM29 TRIM36 TRIM58 TRIM6-TRIM34 TRIM61 TRIP11 TRMT10A TRMT2B TRMT6 TRPC3 TRPC5 TRPV1 TSEN2 TSGA10IP TSLIG2 TSPAN10 TSPAN12 TSPAN19 TSPOAP1 TSPYL5 TSSK1B TTC33 TTC8 TTLL2 TUBA3C TUBA4B TUBGCP3 TUFT1 TULP1 TUSC2 TVP23A TXNL4B TYROBP TYSND1 U2AF1L4 UBASH3A UBE4A UBLCP1 UBN2 UBOX5 UBR1 UBR2 UCMA UFM1 UGT3A1 UGT8 UNC45A UNC45B UPK1A UPK1B UPK2 UPK3BL1 UPK3BL2 UPRT UQCC1 UQCC3 USE1 USP18 USP51 USP54 UTY VAMP8 VAV1 VCAN VCF2 VCP VDAC1 VGLL4 VIL1 VILL VIPR2 VKORC1 VMO1 VMP1 VPREB1 VPS45 VSIG10L VSNL1 VSX1 VSX2 VTA1 VWA5A VWA5B1 WDPCP WDR13 WDR19 WDR46 WDR5 WFDC1 WHR1 WNT2B WNT5A WWOX XAGE1A XAGE3 XIAP XKR6 XKRX XPOT XTBD1 XXYLT1 YKT6 YLPM1 ZBTB25 ZBTB33 ZBTB40 ZBTB8B ZC3H6 ZC3H7B ZC3HAV1 ZCCHC12 ZCCHC8 ZCCHC9 ZDBF2 ZDHHC1 ZDHHC15 ZDHHC19 ZFHX2 ZFP57 ZFYVE16 ZFYVE26 ZGLP1 ZIM2 ZKSCAN4 ZMYM3 ZMYND8 ZNF132 ZNF134 ZNF136 ZNF138 ZNF14 ZNF17 ZNF184 ZNF189 ZNF221 ZNF223 ZNF230 ZNF233 ZNF234 ZNF253 ZNF266 ZNF268 ZNF273 ZNF280C ZNF283 ZNF302 ZNF311 ZNF317 ZNF331 ZNF343 ZNF345 ZNF350 ZNF385A ZNF385D ZNF43 ZNF439 ZNF45 ZNF454 ZNF480 ZNF486 ZNF501 ZNF530 ZNF540 ZNF543 ZNF550 ZNF560 ZNF573 ZNF578 ZNF587 ZNF587B ZNF613 ZNF619 ZNF630 ZNF649 ZNF665 ZNF671 ZNF677 ZNF681 ZNF69 ZNF708 ZNF711 ZNF724 ZNF728 ZNF729 ZNF730 ZNF735 ZNF737 ZNF738 ZNF750 ZNF763 ZNF790 ZNF804A ZNF81 ZNF836 ZNF875 ZNF880 ZNF883 ZNF92 ZNF99 ZNG1B ZNG1E ZNG1F ZP1 ZRANB2 ZSCAN12 ZSCAN16 ZSCAN22 ZSCAN23 ZSCAN4 ZWINT
